Paper: PMC12776183
Gene lists read by software from the paper's tables and supplementary files (Rummagene). Names were converted to human gene symbols, whatever the organism studied; row order is not kept.

Column: tcr-14-12-8859.nxml-Table_2-Gene_symbol
Genes (12): BARX1, CDH18, CLDN9, DLL3, GREB1, HOXB9, RILPL2, SHISA9, SNX24, SST, STX1A, TTK
